Paper: PMC6492329
Gene lists read by software from the paper's tables and supplementary files (Rummagene). Names were converted to human gene symbols, whatever the organism studied; row order is not kept.

Column: 13073_2019_640_MOESM1_ESM.xlsx-Table_S2-Unnamed_2
Caption: gene expression profiling using RNAseq was carried out for n = 5 LCL and CD**1**  Table S1. Genes dysregulated due to EBV infection. Table S2. LCLeQTL gene list. Table S3. Replication and combined p value for LCLeQTL gene list. Table S4. LCLeQTL* gene list. Table S5. Whole blood eQTLs gene list. Table S6. Whole blood eQTLs minus LCLeQTL*. Table S7. EBV Transcription Factor interactome gene list. Table S8. Intrinsic growth rate and genetic load of risk alleles. Table S9. Expression of EBV genes and genetic load of risk alleles. Table S10. EBV copy number in LCLs and genetic load of risk alleles. Table S11. LCLeQTL SNP sets and EBNA1 titres. (XLSX 730 kb)
Genes (42): ADCY3 AFF1 ALPK2 BATF3 BCAS1 BCL10 C1orf52 CD200R1 CD28 CIMAP1B CSF2RB CTSH DDX6 FCRL3 FUCA2 HBS1L IKZF3 ILDR1 IQCB1 IRF5 JADE2 KEAP1 L3MBTL3 MALT1 MAP3K14 MAPK1 MPV17L2 MTHFR NDFIP1 NPEPPS PKIA PLEC RCOR1 SAE1 SP140 TBX6 TNFAIP8 TNFRSF1A TRAF3 VMP1 ZFP36L2 ZNHIT3

Column: 13073_2019_640_MOESM1_ESM.xlsx-Table_S3-Unnamed_2
Genes (44): ADCY3 AFF1 ALPK2 BATF3 BCAS1 BCL10 C1orf52 CD200R1 CD28 CD40 CIMAP1B CSF2RB CTSH DDX6 FCRL3 FUCA2 HBS1L IKZF3 ILDR1 IQCB1 IRF5 JADE2 KEAP1 L3MBTL3 MALT1 MAP3K14 MAPK1 MPV17L2 MTHFR NDFIP1 NPEPPS PKIA PLEC RCOR1 SAE1 SP140 TBX6 TNFAIP8 TNFRSF1A TRAF3 VMP1 ZC3HAV1 ZFP36L2 ZNHIT3

Column: 13073_2019_640_MOESM1_ESM.xlsx-Table_S4-Unnamed_2
Genes (32): ADCY3 AFF1 ALPK2 BATF3 BCAS1 BCL10 C1orf52 CD200R1 CSF2RB CTSH DDX6 FUCA2 HBS1L IKZF3 ILDR1 JADE2 KEAP1 MALT1 MAP3K14 MAPK1 NDFIP1 PKIA RCOR1 SAE1 SP140 TBX6 TNFAIP8 TNFRSF1A TRAF3 VMP1 ZFP36L2 ZNHIT3

Column: 13073_2019_640_MOESM1_ESM.xlsx-Table_S5-Unnamed_2
Genes (56): ADCY3 ADO ASF1A BATF3 CD28 CD37 CD40 CD6 CIMAP1B CLEC16A EOMES EPS15L1 ETV7 FCRL2 FCRL3 FOXP1 GRB2 IFNGR2 IQCB1 IRF5 JADE2 L3MBTL3 LTBR MAPK1 MERTK MPHOSPH9 MPV17L2 MTHFR MYBPC3 NDFIP1 NPEPPS NR1D1 OS9 PLEC PLEK PRM1 PRR5L PRXL2B PVR SAE1 SH2B3 SLC6A16 SMARCA4 SP140 TBX6 TET2 TNFRSF1A TRAF3 TYK2 UBASH3B UBXN6 VANGL2 ZBTB38 ZBTB7B ZNF438 ZNHIT3

Column: 13073_2019_640_MOESM1_ESM.xlsx-Table_S6-Unnamed_2
Genes (47): ADO ASF1A CD28 CD37 CD40 CD6 CIMAP1B CLEC16A EOMES EPS15L1 ETV7 FCRL2 FCRL3 FOXP1 GRB2 IFNGR2 IQCB1 IRF5 JADE2 L3MBTL3 LTBR MERTK MPHOSPH9 MPV17L2 MTHFR MYBPC3 NPEPPS NR1D1 OS9 PLEC PLEK PRM1 PRR5L PRXL2B PVR SH2B3 SLC6A16 SMARCA4 TET2 TRAF3 TYK2 UBASH3B UBXN6 VANGL2 ZBTB38 ZBTB7B ZNF438

Column: 13073_2019_640_MOESM1_ESM.xlsx-Table_S11-Unnamed_2
Genes (37): ADCY3 AFF1 BATF3 BCAS1 BCL10 C1orf52 CD200R1 CD28 CD40 CIMAP1B CSF2RB CTSH DDX6 FCRL3 FUCA2 HBS1L IKZF3 IRF5 JADE2 KEAP1 L3MBTL3 MAP3K14 MAPK1 MPV17L2 MTHFR NDFIP1 NPEPPS PKIA PLEC SAE1 SP140 TBX6 TNFAIP8 TNFRSF1A VMP1 ZFP36L2 ZNHIT3
